Paper: PMC13123813
Source: Rummagene, which extracts columns of genes from supplementary tables. Genes are given as human symbols even where the study used another organism, and not in the table's order.

Column: pnas.2513674123.sapp.pdf-3-Unnamed_3
Genes (23): ALDH1A1 ALDH1L1 AQP4 CLDN5 CX3CR1 GAD1 GAD2 GFAP GJA1 GLUL MAG MOG MRC1 MYL9 NDRG2 OLIG1 PDGFRA PLP1 SATB2 SLC17A6 SLC17A7 SLC3A1 SOX9

Column: pnas.2513674123.sapp.pdf-116-Unnamed_3
Genes (7): CCDC54 DRC1 OTOP2 PAMR1 PIK3R3 SACK1G SYNE3

Column: pnas.2513674123.sapp.pdf-117-Unnamed_4
Genes (7): KMT2A OTOP2 PAMR1 PIK3R3 SACK1G SMIM20 SYNE3

Column: pnas.2513674123.sd03.xlsx-Sheet_1-Gene
Genes (1867): A2M AACS AAK1 AASS ABAT ABCA10 ABCA2 ABCA5 ABCA8 ABCB1 ABCB9 ABCC1 ABCC4 ABHD2 ABI1 ABLIM1 ABLIM2 ABLIM3 ABR ABTB3 ACACB ACAP2 ACER3 ACOT11 ACSBG1 ACSL6 ACSS1 ACSS3 ACTN1 ACTR3B ACVR2A ACYP2 ADAM11 ADAM12 ADAM19 ADAM22 ADAM23 ADAM28 ADAMTS16 ADAMTS17 ADAMTS19 ADAMTSL1 ADAMTSL3 ADARB1 ADARB2 ADCY1 ADCY2 ADCY8 ADCY9 ADCYAP1R1 ADD2 ADD3 ADGRA3 ADGRB2 ADGRL1 ADGRL2 ADGRL3 ADGRV1 ADHFE1 ADRA1A AEBP2 AFAP1 AFDN AFF1 AFF2 AFF3 AGAP1 AGBL4 AGPAT4 AGTPBP1 AHCYL1 AHCYL2 AHI1 AHR AJAP1 AK5 AKAP13 AKAP6 ALCAM ALDH1A1 ALK ALS2 AMER2 AMMECR1 AMPH ANK1 ANK2 ANK3 ANKDD1A ANKFN1 ANKIB1 ANKRD11 ANKRD24 ANKRD27 ANKRD28 ANKRD30BL ANKRD33B ANKRD36 ANKRD36B ANKRD44 ANKRD6 ANKS1B ANLN ANO3 ANO4 ANO5 ANTXR1 ANXA11 AOAH AOPEP AP1S2 APBB1IP APBB2 APC APOE APP APPL2 AQP4 ARAP2 ARFGEF3 ARHGAP10 ARHGAP12 ARHGAP15 ARHGAP20 ARHGAP21 ARHGAP22 ARHGAP24 ARHGAP26 ARHGAP29 ARHGAP31 ARHGAP42 ARHGAP44 ARHGAP5 ARHGEF12 ARHGEF26 ARHGEF28 ARHGEF3 ARHGEF4 ARK2C ARL15 ARL4C ARL6 ARMC9 ARPP19 ARPP21 ARX ASAP1 ASAP2 ASB3 ASIC2 ASPA ASPH ASTN2 ASXL3 ATF7IP2 ATG4C ATL2 ATM ATP10A ATP10B ATP11C ATP13A2 ATP13A4 ATP1A2 ATP1A3 ATP1B2 ATP2B1 ATP2B2 ATP2B4 ATP2C1 ATP2C2 ATP8A1 ATP8A2 ATP8B1 ATP8B2 ATP8B4 ATRNL1 ATXN7L1 B2M B4GALNT3 B4GALT6 BAALC BACE2 BACH1 BAIAP2 BASP1 BAZ2B BBS2 BBS7 BBS9 BBX BCAN BCAS1 BCKDHB BCL11A BCL11B BCL2 BDH1 BDP1 BEND6 BICC1 BICDL1 BIN1 BMAL2 BMP2K BMPER BMPR1A BMPR1B BMPR2 BNC2 BRINP1 BRINP2 BRINP3 BRSK2 BSN BTBD8 BTBD9 C10orf90 C11orf58 C1orf21 C3 C4orf50 C8orf34 CA10 CA11 CA8 CABLES1 CABP1 CACHD1 CACNA1A CACNA1B CACNA1C CACNA1D CACNA1E CACNA1I CACNA2D1 CACNA2D3 CACNB2 CACNB4 CACNG2 CACNG3 CACNG4 CACNG8 CADM1 CADPS CADPS2 CALD1 CALM1 CALN1 CAMK1D CAMK2A CAMK2B CAMK2D CAMK2G CAMK4 CAMKK1 CAMKK2 CAMKV CAMSAP2 CAP2 CAPZB CARMIL1 CARNMT1 CARNS1 CASK CASKIN1 CATSPER2 CBLN2 CBR4 CC2D1A CCBE1 CCDC136 CCDC144A CCDC148 CCDC186 CCDC3 CCDC50 CCDC57 CCDC85A CCK CCNH CCP110 CCPG1 CCSAP CCSER1 CDC14B CDC42BPA CDH10 CDH11 CDH12 CDH13 CDH18 CDH2 CDH20 CDH22 CDH4 CDH6 CDH8 CDH9 CDHR3 CDK14 CDK18 CDK19 CDKL5 CDON CDR2 CDRT4 CDYL2 CELF2 CELF4 CELF5 CEMIP CEP126 CEP164 CEP170 CEP85L CERCAM CERS6 CES4A CFAP161 CFAP221 CHCHD6 CHD3 CHD5 CHD7 CHKA CHL1 CHN1 CHPT1 CHRM2 CHRM3 CHST11 CHSY3 CIT CKB CLASP2 CLDN11 CLEC16A CLEC2L CLIP1 CLMN CLSTN2 CLSTN3 CLU CLVS1 CLVS2 CLYBL CMIP CMTM4 CNDP1 CNIH3 CNKSR2 CNP CNR1 CNTN1 CNTN2 CNTN3 CNTN4 CNTN5 CNTNAP2 CNTNAP3 CNTNAP3B CNTNAP4 CNTNAP5 COBL COBLL1 COL11A1 COL12A1 COL24A1 COL25A1 COL26A1 COL4A2 COL4A5 COL5A3 COL6A1 COL9A1 COLEC12 COLGALT2 COLQ CORO2B CORO6 COX7A2L CPE CPEB2 CPED1 CPLX1 CPLX2 CPNE4 CPNE5 CPNE7 CPNE8 CPNE9 CPT1C CRACD CRACDL CRB1 CREB5 CREG2 CRMP1 CRTAC1 CRYM CSF1R CSF2RA CSGALNACT1 CSMD1 CSMD2 CSMD3 CST3 CTDSPL CTNNA2 CTNNA3 CTNND1 CTNND2 CTTNBP2 CTXND1 CUX2 CX3CR1 CXCL14 CYFIP1 CYP46A1 CYRIA CYRIB DAAM1 DAAM2 DAB1 DAPK1 DCBLD2 DCC DCLK1 DCLK2 DCX DDAH1 DDX5 DENND5A DGKB DGKD DGKE DGKG DGKH DGKI DGKZ DGLUCY DIAPH2 DICER1 DIP2A DIP2B DIP2C DIPK2A DIRAS2 DISC1 DLC1 DLG1 DLGAP1 DLGAP2 DLGAP3 DLGAP4 DMD DMTN DNAAF11 DNAAF4 DNAH14 DNAH6 DNAH7 DNAJC1 DNAJC6 DNER DNM1 DNM3 DOCK1 DOCK10 DOCK11 DOCK2 DOCK4 DOCK5 DOCK7 DOCK8 DOCK9 DOK5 DOK6 DOP1B DPF3 DPP10 DPP6 DPY19L1 DPY19L2 DPYD DPYSL2 DRC2 DSCAM DSCAML1 DST DTNA DYNC1I1 DYNC2H1 DYNC2I1 EBF1 ECE1 ECE2 ECHDC2 EDIL3 EEPD1 EFCAB6 EFNA5 EFR3B EGFR ELAPOR1 ELAPOR2 ELAVL2 ELAVL4 ELF2 ELL2 ELMO1 ELMOD1 ELP4 EML4 EML5 EML6 ENC1 ENOSF1 ENOX1 ENPP2 ENTPD1 ENTREP1 ENTREP2 EPAS1 EPB41 EPB41L1 EPB41L2 EPB41L3 EPB41L4B EPHA3 EPHA4 EPHA5 EPHA6 EPHA7 EPHB1 EPHB2 EPHB6 EPN2 EPRS1 EPS15 ERBB4 ERBIN ERC1 ERC2 ERICH3 ERO1B ESR1 ESRRG ESYT2 ETNPPL ETV1 ETV6 EVL EXOC6B EXT1 EXTL3 EYA1 EYA2 EYA4 EYS F3 FA2H FAM107B FAM110B FAM124A FAM135B FAM13C FAM153A FAM171A1 FAM171B FAM184A FAM78B FAM81A FAR1 FAR2 FARP1 FAT3 FAXC FBXL2 FBXL7 FBXO10 FBXO11 FBXO16 FBXO34 FBXW7 FCHSD2 FERMT1 FERMT2 FGD4 FGD6 FGF12 FGF13 FGF14 FGFR1 FGFR2 FGFR3 FGGY FHL1 FHOD3 FIGN FLI1 FLNB FLRT2 FLT1 FMN1 FMN2 FMNL2 FMNL3 FNBP1 FNBP1L FNIP1 FOCAD FOLH1 FOXN3 FOXO1 FOXP1 FOXP2 FRAS1 FREM1 FRMD3 FRMD4A FRMD4B FRMD5 FRMPD4 FRRS1L FRY FRYL FSTL4 FSTL5 FUT8 FUT9 FXYD6 FXYD7 FYB1 FYN GAB1 GAB2 GABBR1 GABBR2 GABRA1 GABRA2 GABRA3 GABRA4 GABRA5 GABRB1 GABRB2 GABRB3 GABRG1 GABRG2 GABRG3 GAD1 GAD2 GALNT13 GALNT14 GALNT17 GALNT18 GALNT7 GALNT9 GALNTL6 GAP43 GAREM1 GARNL3 GAS2 GAS7 GDA GFPT2 GGT7 GHR GIT2 GLCCI1 GLDN GLI3 GLIS1 GLIS3 GLRA3 GLRB GLT1D1 GLUD1 GLUL GMDS GNA14 GNAI1 GNAL GNAO1 GNB5 GNG4 GNG7 GNPTAB GPC1 GPC5 GPC6 GPCPD1 GPM6A GPM6B GPR155 GPR158 GPR176 GPRC5B GPRIN3 GPSM2 GRAMD1C GRAMD2B GRAMD4 GREB1 GRIA1 GRIA2 GRIA3 GRIA4 GRID1 GRID2 GRIK1 GRIK2 GRIK3 GRIK4 GRIK5 GRIN1 GRIN2A GRIN2B GRIN2D GRIN3A GRIP1 GRIP2 GRK3 GRK4 GRM1 GRM3 GRM4 GRM5 GRM7 GRM8 GSE1 GSG1L GSN GSTA4 GTF2IRD1 GUCY1A2 GULP1 HBS1L HCN1 HDAC9 HECW1 HECW2 HEPACAM HEPN1 HHIP HIF3A HIP1 HIP1R HIPK2 HIVEP1 HIVEP2 HIVEP3 HLF HMGCLL1 HMGN3 HNRNPC HOMER1 HOMER2 HOOK2 HPCAL1 HRH2 HS2ST1 HS3ST2 HS3ST4 HS3ST5 HS6ST1 HS6ST3 HSPA12A HTR1E HTR2C HTRA1 HUNK HYDIN ICA1 ICA1L ID4 IFNGR1 IFT122 IGF1R IGSF11 IGSF21 IGSF9B IKZF1 IL12RB2 IL1RAPL1 IL1RAPL2 IL6ST ILDR2 IMMP2L INPP4B INPP5D INTU IPCEF1 IQCJ-SCHIP1 IQCK IQGAP1 IQSEC1 IQSEC2 IQSEC3 IRAG1 ITCH ITGA8 ITGA9 ITM2B ITPK1 ITPKB ITPR1 ITPR2 ITSN1 JAM2 JAM3 JARID2 JAZF1 JPH1 JPH3 JPH4 KALRN KANK1 KAT2B KAZN KCNAB2 KCNB1 KCNB2 KCNC1 KCNC2 KCND2 KCND3 KCNH1 KCNH3 KCNH4 KCNH5 KCNH7 KCNH8 KCNIP1 KCNIP3 KCNIP4 KCNJ3 KCNJ6 KCNK1 KCNMA1 KCNMB2 KCNMB4 KCNN2 KCNN3 KCNQ2 KCNQ3 KCNQ5 KCNS3 KCNT1 KCNT2 KCTD1 KCTD16 KCTD8 KDM6A KHDRBS2 KHDRBS3 KIAA0319 KIAA0513 KIAA1217 KIAA1549 KIAA1549L KIAA1671 KIAA1958 KIAA2012 KIF13A KIF13B KIF21B KIF26B KIF6 KIFC2 KIRREL1 KIRREL3 KIT KLF12 KLHL1 KLHL29 KLHL3 KLHL32 KLHL5 KNDC1 KSR2 L2HGDH L3MBTL4 LAMA2 LAMB1 LAMP2 LAMP5 LANCL1 LARGE1 LDB2 LDB3 LDLRAD3 LDLRAD4 LGI1 LGR4 LHFPL2 LHFPL3 LHFPL4 LHFPL6 LHX6 LIFR LIMCH1 LIMS1 LIN7A LINGO1 LINGO2 LIPA LMO3 LMO4 LMO7 LMTK1 LMTK2 LNX1 LPAR1 LPCAT2 LPCAT3 LPGAT1 LPP LRCH1 LRCH3 LRFN2 LRFN5 LRIG1 LRMDA LRP1 LRP1B LRP4 LRP8 LRRC3B LRRC4C LRRC8B LRRC8D LRRFIP1 LRRK1 LRRK2 LRRN1 LRRN2 LRRTM3 LRRTM4 LSAMP LTBP1 LUZP2 LYN LYPD6B LYST MACF1 MACROD2 MAGI2 MAGI3 MAML2 MAML3 MAMLD1 MAN1A1 MAN1C1 MAN2A1 MAP1LC3A MAP2 MAP3K5 MAP4K4 MAP4K5 MAP6 MAP7 MAP7D2 MAPK10 MAPK4 MAPRE2 MARCHF1 MARCHF11 MARCHF4 MARK4 MAST1 MAST3 MAST4 MAT2A MBNL1 MBNL2 MBP MCC MCHR2 MCTP1 MDGA2 ME3 MECOM MED12L MED13L MEF2A MEF2C MEGF10 MEGF11 MEGF9 MEIKIN MEIS2 MEIS3 MERTK METAP1D MGAT4A MGAT4C MGAT5B MGLL MGST1 MICAL2 MICOS10 MICU1 MIPOL1 MKNK1 MLIP MLLT3 MMD2 MMP16 MMP17 MOB3B MOBP MOG MOK MOSMO MPP7 MPPED1 MPPED2 MPZL1 MROH1 MROH7 MRPL41 MRTFB MSI2 MSR1 MSRA MT-ATP6 MT-CO1 MT-CO2 MT-CO3 MT-CYB MT-ND4 MTA3 MTCL1 MTHFD1L MTMR12 MTR MTSS1 MTSS2 MTUS1 MTUS2 MVB12B MYH10 MYO10 MYO16 MYO1D MYO1E MYO1F MYO5B MYO6 MYRF MYRFL MYRIP MYT1 MYT1L NAALAD2 NAALADL2 NAGPA NALCN NALF1 NAV1 NBEA NCALD NCAN NCKAP5 NCOA7 NCS1 NDFIP2 NDRG2 NDRG4 NDST3 NEBL NECTIN3 NEDD4L NEGR1 NEK10 NELL1 NELL2 NEO1 NETO1 NETO2 NEURL1 NEXMIF NFASC NFIA NFIB NGEF NHS NHSL1 NIN NIPAL2 NIPBL NKAIN2 NKAIN3 NLGN1 NLGN4X NLK NME5 NMNAT2 NMT2 NOL4 NOS1AP NOVA1 NPAS2 NPAS3 NPC1 NPHP1 NPHP4 NPIPA1 NPTX1 NPTXR NPY1R NQO2 NR3C2 NR6A1 NRCAM NREP NRG1 NRG2 NRG3 NRGN NRIP1 NRIP3 NRSN1 NRXN1 NRXN2 NRXN3 NSG2 NSMCE2 NTM NTN1 NTN4 NTNG1 NTRK2 NTRK3 NUAK1 NUP42 NUP93 NWD2 NXPH1 NXPH2 NYAP2 OCA2 OGFRL1 OLFM1 OLFM2 OLFM3 OPALIN OPCML OPHN1 OPRM1 OPTN OSBPL10 OSBPL1A OSBPL3 OSBPL5 OSBPL6 OTUD7A OXR1 P2RX7 P2RY12 P2RY14 PACRG PACSIN1 PAG1 PAK1 PAK3 PAK5 PALD1 PALLD PALM PALM2AKAP2 PAM PAMR1 PAN3 PARD3 PARD3B PATJ PAWR PCDH11X PCDH15 PCDH17 PCDH7 PCDH9 PCLO PCNX2 PCSK2 PCSK5 PCSK6 PDE10A PDE1A PDE1C PDE2A PDE3A PDE3B PDE4A PDE4B PDE4D PDE7B PDE8A PDE8B PDE9A PDGFRA PDGFRB PDIA6 PDLIM5 PDZD2 PDZRN3 PDZRN4 PEAK1 PEG3 PELI2 PER3 PEX5L PGBD5 PGM2L1 PHACTR1 PHACTR3 PHF21B PHLDB1 PHLDB2 PHLPP1 PHTF1 PHYHIPL PI4KA PIAS1 PICALM PID1 PIK3C2A PIK3R3 PIP4K2A PIP5K1B PITPNC1 PITPNM2 PKD1 PKN2 PKNOX2 PKP4 PLAAT3 PLCB1 PLCB4 PLCH1 PLCL1 PLCL2 PLCXD3 PLD1 PLD5 PLEKHA1 PLEKHA5 PLEKHA6 PLEKHG1 PLEKHH1 PLEKHH2 PLP1 PLPP3 PLPPR1 PLPPR4 PLPPR5 PLXDC2 PLXNA2 PLXNA4 PNPLA7 POLR2F POMT1 PON2 POU6F2 PPARGC1A PPFIA1 PPFIA2 PPFIA3 PPFIA4 PPIP5K1 PPM1B PPM1E PPM1H PPM1L PPP1R12B PPP1R13B PPP1R16B PPP1R9A PPP2R2A PPP2R2B PPP2R2C PPP3CA PPP4R4 PPP6R2 PRDM16 PRELID2 PREX1 PREX2 PRICKLE1 PRICKLE2 PRKAA2 PRKAG2 PRKAR1B PRKAR2B PRKCA PRKCB PRKCE PRKCI PRKD1 PRKG1 PRMT8 PROX1 PRR16 PRUNE2 PSD PSD2 PSEN1 PSME4 PTBP2 PTCHD4 PTEN PTGDS PTK2 PTK7 PTN PTPN13 PTPN5 PTPRB PTPRC PTPRD PTPRE PTPRF PTPRG PTPRJ PTPRK PTPRM PTPRN2 PTPRO PTPRR PTPRS PTPRT PTPRZ1 PUM3 PXK QKI R3HDM1 RAB11FIP4 RAB15 RAB26 RAB27B RAB3C RAB3IP RAB40C RAD18 RAD51B RAD9A RALGAPA2 RALGPS2 RALYL RANBP17 RANBP3L RAP1A RAP1GAP RAP1GAP2 RAP1GDS1 RAPGEF1 RAPGEF2 RAPGEF4 RAPGEF5 RAPGEF6 RAPGEFL1 RARB RASAL1 RASAL2 RASGEF1C RASGRF1 RASGRF2 RASGRP1 RASL10A RB1 RBFOX1 RBFOX3 RBM25 RBM47 RBMS3 RBPJ RCAN2 RDX REDIC1 REEP1 REEP2 REPS1 RERG RETREG1 REV3L RFC3 RFFL RFLNA RFTN1 RFTN2 RFX3 RFX4 RGMA RGS12 RGS17 RGS20 RGS6 RGS7 RGS7BP RHOJ RIMBP2 RIMS1 RIMS2 RIN2 RIPOR1 RIPOR2 RNASET2 RNF112 RNF13 RNF144A RNF150 RNF175 RNF180 RNF220 RNF24 ROBO1 ROBO2 RORA RORB RPGRIP1L RPH3A RPL13 RPS6KA2 RPS6KA6 RPS6KL1 RSPH3 RSPO2 RTN4 RTN4RL1 RUNDC3B RUNX1 RUNX1T1 RUNX2 RXFP1 RYBP RYR1 RYR2 RYR3 SAMD12 SAMD3 SAMD4A SAMD5 SAMSN1 SASH1 SAT1 SATB1 SATB2 SCAI SCAMP5 SCD5 SCG2 SCMH1 SCN1A SCN2A SCN3A SCN3B SCN8A SCN9A SCPEP1 SDCCAG8 SDK1 SDK2 SECISBP2L SEL1L3 SEMA3A SEMA3E SEMA4D SEMA5A SEMA5B SEMA6A SEMA6D SEPTIN11 SEPTIN3 SEPTIN7 SERGEF SERINC5 SERPINE2 SERPINI1 SESN3 SETBP1 SEZ6 SEZ6L SEZ6L2 SFMBT2 SFXN5 SGCD SGCZ SGK1 SGSM1 SH3BGRL2 SH3D19 SH3GL2 SH3GL3 SH3KBP1 SH3PXD2A SH3RF1 SH3RF3 SH3TC2 SHANK1 SHANK2 SHC3 SHISA6 SHISA9 SHROOM3 SHROOM4 SHTN1 SIDT1 SIK3 SIN3B SIPA1L1 SLAIN1 SLC12A2 SLC12A5 SLC15A2 SLC16A10 SLC16A7 SLC17A7 SLC1A1 SLC1A2 SLC1A3 SLC20A2 SLC22A10 SLC22A15 SLC24A2 SLC24A3 SLC25A12 SLC25A18 SLC25A33 SLC25A42 SLC25A48 SLC2A13 SLC35D4 SLC35F1 SLC35F3 SLC35F4 SLC38A1 SLC38A6 SLC39A10 SLC39A11 SLC41A2 SLC44A1 SLC44A5 SLC4A10 SLC4A4 SLC4A7 SLC60A1 SLC60A2 SLC6A1 SLC6A15 SLC7A11 SLC7A8 SLC8A1 SLC8A2 SLC8A3 SLC8B1 SLC9A9 SLCO1A2 SLCO1C1 SLCO2B1 SLCO3A1 SLF1 SLF2 SLIT1 SLIT2 SLIT3 SLITRK5 SMAD3 SMAP2 SMOC1 SMURF2 SMYD2 SNAP25 SNAP91 SNCA SNED1 SNRPN SNTB2 SNTG1 SNX29 SNX32 SOBP SOCS6 SORBS1 SORBS2 SORCS1 SORCS2 SORCS3 SORL1 SORT1 SOX5 SOX6 SP100 SPAG16 SPARCL1 SPATA13 SPATA6 SPATA6L SPHKAP SPOCK1 SPOCK3 SPON1 SPRED1 SPTB SPTBN1 SPTBN4 SRCIN1 SRGAP2 SRGAP2B SRGAP2C SRGAP3 SRPK1 SRRM3 SRRM4 SSBP2 SSBP3 SSBP4 SSH2 SST SSTR2 SSX2IP ST18 ST3GAL1 ST6GAL1 ST6GAL2 ST6GALNAC3 ST6GALNAC5 ST7 ST8SIA1 ST8SIA3 ST8SIA4 ST8SIA5 STAG1 STARD13 STK32A STK32C STK33 STK39 STMN2 STON2 STRBP STRN STS STUM STX1A STXBP1 STXBP5 STXBP5L STXBP6 STYK1 SULF2 SULT1A1 SUMF1 SUPT3H SUSD1 SUSD4 SV2A SV2B SV2C SVOP SYBU SYK SYN2 SYN3 SYNDIG1 SYNE1 SYNGAP1 SYNJ2 SYNPO2 SYNPR SYP SYT1 SYT14 SYT16 SYT5 SYT7 TAB2 TAFA1 TAFA2 TAFA4 TAFA5 TANC2 TAOK3 TBC1D22A TBC1D4 TBL1X TBXAS1 TCAIM TCERG1L TCF12 TCF7L2 TEAD1 TECPR2 TENM1 TENM2 TENM3 TENM4 TENT2 TF TGFBR2 THRB THSD7A TIAM1 TJP1 TLE2 TLE4 TLL1 TLN2 TMEFF1 TMEFF2 TMEM108 TMEM120B TMEM130 TMEM131L TMEM132B TMEM132C TMEM132D TMEM144 TMEM163 TMEM165 TMEM178A TMEM178B TMEM232 TMEM266 TMEM38A TMEM63A TMEM63C TMEM67 TMTC1 TMTC2 TNC TNIK TNK2 TNR TNRC6A TNS3 TOM1L1 TOM1L2 TOP6BL TOX TOX2 TOX3 TP53TG5 TPCN1 TPST1 TRABD2A TRAK1 TRANK1 TRERF1 TRHDE TRIM2 TRIO TRMT9B TRPC3 TRPC4 TRPC5 TRPM2 TRPM3 TRPS1 TSHZ2 TSHZ3 TSPAN5 TSPAN7 TSPAN9 TSPOAP1 TSPYL2 TTC39B TTC39C TTC6 TTC9B TTLL11 TTLL7 TTYH1 TUB TUBA1A TULP4 TUSC3 TVP23C TXNDC16 TYRO3 UBASH3B UBE2O UBE3A UBE4B UGT8 ULK3 UNC13A UNC13B UNC13C UNC5A UNC5C UNC5D UNC80 UPF3A UPP2 USP15 USP24 USP31 USP32 USP43 USP47 USP54 UST UTRN UVRAG VAV2 VAV3 VCAN VPS13A VPS9D1 VRK2 VSNL1 VWC2 VWC2L WASF1 WASF3 WDR17 WDR19 WDR70 WLS WNK1 WNK2 WSCD2 WWC1 WWOX WWP1 XKR4 XKR6 XYLT1 YAP1 YPEL1 YPEL2 ZBTB16 ZBTB20 ZBTB46 ZEB1 ZEB2 ZFAND3 ZFHX3 ZFHX4 ZFP64 ZFPM2 ZFR2 ZFYVE16 ZFYVE28 ZHX2 ZHX3 ZKSCAN1 ZMAT4 ZNF385B ZNF385D ZNF462 ZNF536 ZNF589 ZNF608 ZNF638 ZNF704 ZNF708 ZNF710 ZNF804A ZNF804B ZNF827 ZNG1E ZNRF3 ZSWIM6

Column: pnas.2513674123.sd04.xlsx-Sheet_1-Gene
Genes (925): ABCA12 ABCA13 ABCA4 ABCA6 ABCA8 ABCB1 ABCB11 ABCC9 ABCG1 ABI3BP ABO ABTB3 ACSM5 ADAM19 ADAM33 ADAMTS1 ADAMTS17 ADAMTS3 ADAMTS6 ADAMTSL1 ADAMTSL4 ADARB2 ADCY1 ADCY7 ADD2 ADGRF5 ADGRG2 ADGRL4 ADRA1B AEBP1 AFAP1L1 AGBL1 AKAP12 AKAP5 ALCAM ALDH1A2 ALDH1L1 ALDH8A1 ALK ALKBH6 ALS2CL AMACR ANGPT2 ANKRD29 ANKRD54 ANKRD55 ANO2 ANTXR2 ANXA1 AOX1 APCDD1 APH1A APOBEC3G APOE AQP11 AQP4 ARF6 ARG2 ARHGAP15 ARHGAP18 ARHGAP28 ARHGEF28 ARPP21 ARSK ASIC4 ASRGL1 ASTE1 ATXN1L AVPR1A B3GNT5 B4GALNT1 B4GALT2 B4GALT6 BAP1 BARD1 BCAT1 BCHE BCL11B BDNF BICC1 BICDL1 BLVRA BMX BOC BRPF1 BTNL9 C11orf87 C12orf75 C13orf46 C14orf132 C16orf46 C19orf44 C20orf203 C20orf204 C2CD4B C2orf66 C2orf80 C6orf120 C6orf136 CA13 CA4 CA8 CABP1 CACNA2D3 CACNB1 CACNG2 CACNG8 CADM3 CALB2 CALCB CALCRL CALN1 CASP7 CATSPERB CAV2 CAVIN1 CBLN2 CBX4 CCDC141 CCDC60 CCDC88C CCDC97 CCK CCL2 CCL21 CCL5 CCN4 CCNG2 CCNJL CCNP CD2 CD226 CD276 CD28 CD320 CD6 CD74 CD96 CDH17 CDH5 CDH7 CDIPT CDK16 CDKL2 CDKN1A CEL CELSR2 CEP131 CEP170B CFAP299 CFAP43 CFAP47 CFAP54 CFAP95 CFAP99 CFH CH25H CHL1 CHRNA2 CHRNA4 CHRNA6 CHRNB3 CHST15 CIC CIMAP1B CLDN5 CLEC2B CLEC3B CLEC9A CLTRN CNN2 CNNM1 CNTNAP1 CNTNAP4 COA3 COBLL1 COL11A1 COL12A1 COL19A1 COL1A1 COL1A2 COL25A1 COL3A1 COL4A3 COL5A1 COL6A2 COLEC12 COXFA4 CPA6 CPED1 CPM CPNE2 CPNE5 CPNE6 CPNE9 CREB3L4 CRH CRTAC1 CSTF1 CTXND1 CUBN CUX2 CXCL12 CXCL14 CXCL8 CXXC4 CYB5R5 CYTL1 CYYR1 DACH2 DAPK2 DDN DDX11 DDX3Y DDX60 DEF6 DEUP1 DHCR24 DHRS1 DIRAS3 DISP2 DKK2 DMAC2L DNAH11 DNAJB2 DOC2A DOCK2 DOK4 DPF3 DPP3 DPYS DSEL DUOX1 DUSP2 DUSP5 DUSP9 DYSF EBF1 EBNA1BP2 EDC4 EDNRA EFHD2 EHD4 EIF1AY ELFN1 ELFN2 ELN EMB EMID1 EMP1 ENPP3 EPB41L4A EPHA2 EPHB2 EPHX2 ERG ETNPPL ETS1 ETV4 EXD2 EXPH5 EXTL1 EYA4 FA2H FABP7 FAM167A FAM171A2 FAM89A FANCE FAP FAT1 FAT3 FBN2 FBN3 FBXO16 FBXO30 FBXO32 FBXO39 FBXO41 FCGBP FCGR2B FCRL1 FECH FGF10 FGR FHL1 FLAD1 FLI1 FMO2 FMOD FNDC1 FOSL1 FOXC1 FRMPD2 FSBP GAB3 GABRA5 GABRA6 GABRG1 GAS2L3 GCNA GDA GDPD5 GET4 GFRA2 GID4 GIMAP7 GIN1 GINS1 GIPR GJB6 GJC1 GLDC GLIPR2 GLRA3 GLT1D1 GMNN GNB1L GNB2 GNGT1 GOLGA6L9 GOLIM4 GPAT3 GPATCH1 GPER1 GPR149 GPR174 GPR179 GPR22 GPR26 GPR3 GPR88 GPRIN1 GPT2 GRAP2 GRB14 GRID2 GRIK3 GRIK5 GRIN3A GRK2 GRM1 GRM2 GSTM4 GUCY1A1 GZMM H2AJ HAL HAP1 HAUS4 HBA2 HCN2 HCN4 HDAC10 HDGFL2 HEPN1 HES1 HGF HHIPL2 HIGD1A HINT2 HLA-B HLA-DRA HNMT HOPX HPS3 HS3ST1 HS3ST2 HS3ST3B1 HS6ST2 HSPA1B HSPA8 HSPG2 HTR2A HTR2C HYOU1 ICAM1 ICOS IER3 IFI27 IFI44L IFI6 IFIT2 IFITM3 IGF2BP2 IGF2BP3 IGFBP5 IGSF8 IKBKG IL11RA IL12RB2 IL17RC IL1RAP IL33 IL6 ILDR2 INO80B INSRR INSYN2B IQGAP2 IQSEC3 IRGM ITGA1 ITGA10 ITGA2 ITGA3 ITGAX ITGB8 ITIH5 ITK JMJD8 JUP KANK4 KBTBD12 KCNA1 KCNAB1 KCNAB2 KCNF1 KCNG3 KCNH2 KCNH8 KCNJ1 KCNK17 KCNK2 KCNK3 KCNK7 KCNMB1 KCTD17 KCTD4 KDM5D KDM6B KIAA0040 KIAA0408 KIF21B KIT KLHL13 KMO KNOP1 KYNU L1CAM LACC1 LAGE3 LAMP3 LAMTOR2 LCNL1 LCTL LDB2 LEF1 LEPR LGI2 LGR5 LGR6 LHFPL4 LHFPL6 LIN7A LNX1 LPCAT4 LRIG3 LRIT3 LRRC20 LRRC53 LRRC75B LRTM1 LRTM3 LYPD1 LYPD6 LYPD6B LZTS1 MAF1 MAFF MAN1A1 MAP2K7 MAP6 MAP7D2 MAPK3 MAPK8IP1 MARCHF4 MASTL MAZ MCM8 MCTP2 MCUB MDFIC MECOM MEGF11 MEI4 MET MEX3D MIMS2 MLKL MMAA MMP19 MNT MOCS1 MOXD1 MPPED1 MRC2 MRPL15 MRPS22 MS4A6A MT-ND3 MTNR1A MUC19 MYO18B MYO1B MYRF NAA10 NAALAD2 NAP1L5 NECTIN1 NELL1 NEURL1B NFATC2 NFKB1 NGB NHSL2 NICN1 NID2 NKAIN1 NLGN4Y NLRC3 NLRC5 NLRP4 NMBR NMI NMU NMUR2 NOCT NOS1AP NOVA2 NOX4 NOX5 NPFFR2 NPIPB3 NPM2 NPR3 NPSR1 NPTX1 NPTX2 NPTXR NPY NR4A1 NR4A3 NT5DC3 NT5E NUPR2 NXPH1 OAS2 OAS3 OBI1 OCIAD2 ODC1 OLFM3 OLFML2B OLIG2 ONECUT1 OPRK1 OXA1L P2RY6 P2RY8 PAK6 PALB2 PALM PALMD PANK1 PANK4 PAPLN PAQR7 PARD3 PARD6G PARM1 PAX7 PBDC1 PCDH11Y PCED1B PCSK1 PCSK5 PDE1A PDE1B PDGFD PDP2 PDZD4 PIANP PIAS4 PIM1 PITPNM3 PLA2G4A PLA2G6 PLA2R1 PLAT PLAU PLAUR PLCB3 PLCE1 PLEKHH2 PLEKHH3 PLPPR3 PLS1 PLXNA1 PNMA8B PNPLA4 POLR2E POLR2J POLR3G POLRMT POMK POSTN PPCS PPDPF PPFIA4 PPIL6 PPP1R11 PPP1R1A PPP1R1C PPP1R26 PPP1R9B PRDM16 PRELID1 PRELID2 PRKCSH PRKG2 PRLR PRPH2 PRSS12 PRSS55 PRTG PSTPIP1 PTER PTGER3 PTGES3L PTGIS PTH1R PTH2R PTHLH PTK2B PTPN20 PTPN23 PTPRB PTPRT PTPRU PXT1 PYHIN1 PZP QRFPR RAB11FIP1 RAB27B RAB31 RAB33B RAB3IL1 RAD18 RADX RALYL RAP2B RASAL1 RASL10B RBM42 RBM43 RBMXL1 RCVRN RELL1 RELN RERG REXO5 RGCC RGMA RGS1 RGS17 RGS22 RGS5 RGS6 RIMKLA RIMS3 RMP24 RNASEL RNF181 RORB RPH3AL RPIA RPRM RPS4Y1 RPS6KB2 RRAGD RSPO2 RTN2 RTN4IP1 RUNX1 RUNX3 RWDD2B RYR3 S100A11 S100A4 SAMD3 SBF1 SBK1 SCGN SCML4 SCN2B SCN5A SCN7A SCRT1 SCTR SDK2 SELENOV SEMA3D SEMA3E SEMA4A SEMA6A SERINC2 SERPINA3 SERPINE1 SF3B4 SGCG SGF29 SGMS2 SHANK3 SHC4 SHISA6 SHISA8 SHISAL1 SIX4 SKA3 SKAP1 SLAMF7 SLC12A5 SLC14A1 SLC16A12 SLC16A2 SLC17A6 SLC22A24 SLC22A25 SLC22A3 SLC22A8 SLC24A4 SLC25A21 SLC25A22 SLC25A38 SLC25A39 SLC26A5 SLC26A7 SLC27A6 SLC30A8 SLC38A11 SLC39A6 SLC39A8 SLC47A1 SLC4A2 SLC52A2 SLC5A5 SLC5A8 SLC6A17 SLC6A7 SLC7A7 SLC9A2 SLCO2A1 SLFN12L SLITRK1 SMIM10L2A SMOC1 SMOC2 SMPD3 SNPH SOHLH1 SOWAHA SOX12 SP140L SPACDR SPAG6 SPATA13 SPEG SPHKAP SPON1 SPRN SPSB1 SPSB4 SPTBN2 SPTBN5 SRARP SRR SS18L2 SST SSTR4 SSTR5 SSUH2 ST6GALNAC6 STARD13 STIMATE STK10 STK32B STOML1 STX1A STX1B STX3 SULF1 SULT1C2 SYDE1 SYNE2 SYNM SYNPO SYNPR SYT10 SYT12 SYTL1 SYTL5 TAC3 TAFA1 TAFA4 TBC1D10B TBC1D30 TBL1X TBL1Y TBX18 TCEANC2 TCERG1L TDO2 TDRD9 TEAD2 TENM3 TESPA1 TFAP2D TFPI2 TG TGM2 TGM3 THBS1 THEMIS THOP1 THSD7A TIMM21 TIPE3 TM6SF1 TMEM11 TMEM130 TMEM143 TMEM151B TMEM179 TMEM182 TMEM196 TMEM214 TMEM244 TMEM255A TMEM268 TMEM53 TMEM63C TMEM71 TMEM88 TNFAIP8 TNFRSF21 TNNT2 TNS1 TOX TOX2 TPBG TREH TRHDE TRIB1 TRIM36 TRMT6 TRPC5 TRPC5OS TRPC6 TSHZ2 TSPAN13 TTLL1 TTLL12 TUBB4A TWIST2 TXN2 UBE2L6 UGDH UNC13C UNC5A UNC5B UPK3BL1 UQCRHL USF2 USP1 USP18 USP43 USP9Y UTP23 UTY VAV3 VCAM1 VEGFD VIP VIPR2 VMA22 VPS25 VSIG1 VWA5B1 VWC2L VWDE VXN WASHC1 WDR81 WDR89 WFDC1 ZAP70 ZBBX ZDHHC22 ZFAND2A ZFP41 ZFR2 ZFY ZNF101 ZNF177 ZNF182 ZNF200 ZNF208 ZNF28 ZNF282 ZNF287 ZNF383 ZNF423 ZNF497 ZNF503 ZNF639 ZNF703 ZNF730 ZNF761 ZNF804A ZNF85 ZNF852 ZNF90 ZPR1

Column: pnas.2513674123.sd10.xlsx-Sheet_1-Gene
Genes (1054): ABCA1 ABCA10 ABCA12 ABCA4 ABCA8 ABCB1 ABI3BP ABO ABTB3 ACER2 ACOT11 ACOT6 ACSM3 ACSM5 ADAM33 ADAMTS1 ADAMTS12 ADAMTS17 ADAMTS18 ADAMTS2 ADAMTS3 ADAMTS6 ADAMTSL1 ADAMTSL3 ADAMTSL4 ADCY1 ADCY7 ADD2 ADGRA2 ADGRF5 ADGRG1 ADGRG2 ADGRL4 ADIRF ADM ADRA1A ADRA1B ADTRP AEBP1 AK7 AKAP12 AKAP6 ALCAM ALDH8A1 ALK ALKBH6 ALLC ALPK1 ALPL ALS2CL AMER3 ANGPT2 ANGPTL1 ANGPTL3 ANGPTL7 ANK1 ANKRD55 ANO2 ANO4 ANTXR2 APBB1IP APCDD1 APCDD1L APLP1 APOBEC2 APOBEC4 APOLD1 ARAP2 ARG2 ARHGAP10 ARHGAP15 ARHGAP18 ARHGAP24 ARHGAP28 ARHGAP29 ARHGAP42 ARHGEF28 ARHGEF38 ARPP21 ARSJ ASAP3 ASB14 ASCL5 ASIC1 ASIC2 ASIC4 ASIP ASPN ATF3 ATP10A ATP1A2 ATP1B3 ATP2B4 B4GALT2 B4GALT6 BACE2 BACH2 BAP1 BARD1 BARX2 BCAS1 BCL11B BCL2L14 BHMT BICC1 BIK BLVRA BMP2 BMP6 BMP8A BSPRY BTC BTG2 C10orf90 C12orf42 C13orf46 C14orf132 C17orf78 C1QL2 C1QTNF7 C1R C1RL C1orf115 C2CD4C C2orf15 C2orf80 C3 C3orf70 C3orf80 C8orf34 CA10 CA2 CA4 CA7 CA8 CABP1 CACNA2D1 CACNA2D3 CADPS2 CALB2 CALCB CALN1 CAV1 CAV3 CAVIN1 CBARP CBLN1 CBLN2 CBLN4 CBY3 CCDC144A CCDC180 CCDC196 CCDC198 CCDC200 CCDC38 CCDC40 CCDC60 CCDC68 CCDC97 CCK CCL2 CCN4 CCNG2 CD3G CD74 CD8A CDH1 CDH10 CDH12 CDH13 CDH23 CDH3 CDH4 CDH6 CDH7 CDH8 CDH9 CDK15 CDKN1A CEL CELSR1 CEP170B CFAP210 CFAP46 CFAP95 CFTR CHAD CHD7 CHRNA2 CHRNA6 CHRNB3 CHST1 CHST15 CHST9 CIT CLCF1 CLDN10 CLDN5 CLEC9A CLIC4 CLMP CLSTN3 CLTRN CMTM8 CNTN3 CNTNAP3 CNTNAP3B CNTNAP4 COBLL1 COL10A1 COL11A1 COL12A1 COL1A2 COL22A1 COL24A1 COL25A1 COL26A1 COL27A1 COL4A1 COL4A2 COL4A3 COL4A5 COL5A2 COL9A1 COXFA4L2 CPA6 CPB2 CPED1 CPHXL CPNE2 CPNE5 CPNE9 CR1 CREB3L2 CREM CRH CRIP1 CRIP2 CRISPLD2 CRTAC1 CRYBG1 CRYBG3 CSF2RA CSGALNACT1 CSTF1 CTNNAL1 CTNND2 CTSL CTXND1 CUX1 CUX2 CXCL12 CXCL14 CXCL8 CXXC4 CYB5R5 CYBRD1 CYP1B1 CYP3A5 CYTL1 DACH1 DACH2 DAPK2 DCC DCHS2 DCLRE1B DCN DDN DDX3Y DDX60 DEUP1 DGAT2L6 DHH DIO1 DISC1 DKK2 DLC1 DMAC2L DNAH14 DNAH17 DNAH3 DNAJB2 DNAJB7 DOCK2 DOCK8 DPF3 DPP10 DPY19L1 DPYD DPYSL5 DSCAML1 DSEL DTNA DUOX1 DUSP14 DUSP28 DUSP5 DYNLT2 EBF1 EDARADD EDDM13 EDIL3 EDNRA EFHD2 EGF EHD4 EHF EIF1AY ELFN1 ELFN2 ELL2 ELN EMB EMID1 EMP1 EPB41 EPB41L4A EPHA2 EPHA3 ERBB4 ESR1 ETV1 ETV4 EXD2 EXPH5 EXTL1 EYA4 F10 F3 FAM151A FAM162B FAM163B FAM167A FAM177B FAM20A FAM241A FAM43A FAM89A FAT1 FAT3 FBLN7 FBN2 FBN3 FBXL16 FBXL7 FBXO30 FBXO32 FERMT1 FEZF2 FGF13 FGFR1 FGFR2 FHL1 FIGN FLG FLG2 FLI1 FLNC FLT1 FMO3 FNDC1 FOLH1 FOSL2 FOXP2 FRMD4B FSTL4 FUT9 FYB1 FZD9 GAB1 GAB3 GABBR2 GABRA6 GABRD GABRG1 GABRR1 GADD45B GARIN1B GAS2L3 GAS7 GASK1B GCH1 GCNT7 GDA GFAP GFPT2 GLDC GLRA3 GMPR GNA14 GNAL GOLIM4 GPAT3 GPC4 GPC5 GPR149 GPR158 GPR160 GPR171 GPR26 GPR82 GPR83 GPRIN3 GPX3 GRID2 GRIK1 GRIK3 GRIK5 GRIN2A GRIN3A GRIP2 GRM1 GRM4 GSG1 GSG1L GUCY1A1 HAP1 HEG1 HEPN1 HES1 HHIPL2 HLA-DPB1 HLA-E HOMER1 HOPX HPSE2 HRH3 HS3ST1 HS3ST2 HS3ST3A1 HS3ST3B1 HS6ST2 HSD11B1 HSPA1B HSPA8 HTR2C HTR3B HTR4 IFI27 IFI44 IFI44L IFI6 IFIH1 IFITM3 IFNGR1 IFT57 IGF2BP2 IGFBP5 IGFL3 IGSF21 IGSF3 IGSF6 IGSF8 IL13RA1 IL18 IL1RAP IL1RAPL2 IL5 ILDR2 INHBA INPP5D INSC INSL6 INSRR INSYN1 INSYN2A INSYN2B IQCM IQGAP2 IQGAP3 IQSEC3 ISLR2 ITGA1 ITGAL ITGAX ITGB4 ITGB5 ITGB8 ITIH5 ITPR2 ITPRID1 JPH4 KANK4 KCNB1 KCNF1 KCNG3 KCNH2 KCNH4 KCNH5 KCNH8 KCNIP2 KCNK13 KCNK17 KCNK2 KCNK3 KCNK9 KCNMB1 KCNN1 KCNQ1 KCTD16 KDM5D KDM6B KIAA1755 KIF5C KIT KLF5 KLHL13 KLHL6 KMO L1CAM LAMC3 LCN15 LCNL1 LDB2 LDLR LDLRAD4 LEAP2 LECT2 LEF1 LGI2 LGR5 LGR6 LHFPL6 LHX4 LMO1 LMO3 LOC102724594 LOXHD1 LOXL2 LPAR1 LRMDA LRP4 LRRC19 LRRC2 LRRC20 LRRK1 LRTM1 LRTM3 LTBP1 LXN LYPD5 LYPD6 LYPD6B LZTS1 MAFF MAML2 MAN1A1 MAPK8IP1 MB21D2 MCF2L2 MCTP2 MCUB MDFIC2 MDGA1 MECOM MEDAG MEGF10 MERTK MET MINDY4B MKRN3 MKX MME MMP14 MMP19 MMRN2 MOXD1 MPP7 MPPED1 MRAP2 MRC2 MROH7 MROH9 MS4A6A MSR1 MT-ATP6 MT-ATP8 MT-CO1 MT-CO2 MT-CO3 MT-CYB MT-ND1 MT-ND2 MT-ND3 MT-ND4 MT-ND4L MT-ND5 MT-ND6 MTFP1 MTNR1A MUC4 MYBPC1 MYL5 MYO16 MYO1B MYOZ2 MYRFL NAA11 NAB2 NABP1 NALCN NCALD NCDN NEDD4L NEFH NELL1 NEUROD6 NFATC2 NFIA NFIB NFKB1 NFKBID NGEF NHERF1 NHSL2 NIPAL3 NKAIN1 NKAIN3 NKD1 NKX2-1 NLGN4Y NLRC5 NLRP4 NMU NOCT NOS1AP NOTCH2 NOTUM NOX4 NOX5 NPAS1 NPAS3 NPR3 NPTX1 NPTXR NPY1R NR4A1 NR4A2 NR4A3 NRP1 NRXN1 NTNG1 NTSR1 NUP210L NUTM2G NXPH1 NXPH2 OAS3 ODAD2 OLFM3 OLFML2B OMD ONECUT1 OPRK1 OPRM1 OR3A3 OR5V1 OR9Q1 OSGEPL1 OTOF OVOL2 OXA1L P2RX6 P2RY6 P2RY8 P4HA3 PAH PAK6 PALD1 PALM PAPSS2 PARM1 PARP9 PAWR PCDH11Y PCDH15 PCDH17 PCDH19 PCDH20 PCP4 PCP4L1 PCSK1 PCSK5 PDCD1LG2 PDE1A PDE1C PDE3A PDE4B PDE8B PDE9A PDGFD PDGFRA PDLIM5 PDYN PDZD4 PECAM1 PGLYRP1 PHLDB2 PHYHIP PIK3CG PIM1 PIM3 PIP5K1B PIRT PITPNM3 PKD2L1 PLA2G4A PLA2G6 PLA2G7 PLA2R1 PLAT PLAUR PLCB4 PLCE1 PLCH1 PLCXD3 PLET1 PLN PLP1 PLPP4 POSTN POU3F3 POU6F2 PPP1R16B PPP1R1A PPP1R1C PPT2 PRELID2 PREX1 PRKCG PRKCQ PRKCSH PRKD1 PRKG1 PRMT2IP PROM1 PRR5 PRSS12 PRSS55 PRTG PSME1 PTCHD4 PTGER3 PTGFRN PTH1R PTH2R PTHLH PTK7 PTN PTPN13 PTPN7 PTPRE PTPRO PTPRT PTPRU PTPRZ1 PXDN PYGL PZP RAB11FIP1 RAB31 RAET1E RAG2 RALYL RARB RASA4B RASD2 RASEF RASGEF1B RASGRP2 RASSF3 RBM20 RBM47 RBMS1 RCAN1 RCVRN RELB RELL1 RELN RERG RFTN2 RGCC RGMA RGS12 RGS22 RGS5 RGS6 RHBG RHPN2 RIMKLA RIMS3 RND1 RNF144B RNF152 ROBO1 ROR2 RORB RPRM RPS4Y1 RRAD RREB1 RSPO2 RTEL1 RXRG RYR1 RYR3 S100A6 S100Z SAMD4A SCARA5 SCD SCEL SCML4 SCN10A SCN4B SCN5A SCN7A SCRT1 SCTR SDC4 SDK1 SDK2 SDR42E2 SEC14L5 SEL1L3 SEMA3C SEMA3E SEMA4A SEMA5A SEMA6A SEMA6B SERPIND1 SERPINE1 SERPINE3 SFMBT2 SFRP4 SGF29 SHISA6 SHISA8 SHISAL1 SHROOM4 SIDT1 SIGLEC1 SIM2 SKA3 SLC10A1 SLC15A5 SLC16A12 SLC16A2 SLC16A3 SLC17A7 SLC18A2 SLC1A3 SLC22A10 SLC22A24 SLC22A25 SLC22A3 SLC22A4 SLC22A6 SLC22A8 SLC22A9 SLC24A4 SLC26A4 SLC26A5 SLC27A6 SLC30A3 SLC38A11 SLC38A4 SLC38A5 SLC47A1 SLC4A2 SLC4A4 SLC51B SLC52A3 SLC5A4 SLC5A8 SLC67A1 SLC6A17 SLC6A2 SLC6A7 SLC8A1 SLC9A2 SLC9A6 SLCO1B1 SLCO2A1 SLCO2B1 SLIT3 SLITRK2 SMCO4 SMOC1 SMOC2 SNPH SNTB1 SORCS3 SORL1 SP100 SPATA1 SPATA13 SPATA21 SPATC1 SPC25 SPDYE21 SPDYE9 SPHKAP SPINK5 SPOCK3 SPON1 SPRN SPSB1 SRPX2 SST SSX2IP ST18 ST6GAL2 ST8SIA6 STAB1 STAG3 STARD13 STK32B STK33 STX19 STX1A SULF1 SUSD2 SV2B SV2C SYCP3 SYDE1 SYNM SYNPO SYNPR SYT10 SYT12 SYT2 SYT9 SYTL5 TAC3 TAFA1 TAFA4 TAGLN2 TBL1X TCF7L1 TCHH TDO2 TDRD9 TEAD2 TENM3 TESK2 TESPA1 TFEC TFPI2 TG TGFBI TGFBR2 THEMIS THSD4 THSD7A THSD7B TIPARP TLE2 TMEFF2 TMEM130 TMEM131L TMEM132C TMEM176B TMEM196 TMEM200C TMEM213 TMEM233 TMEM244 TMEM255A TMEM26 TMEM51 TMEM88 TMPRSS12 TNFAIP8 TNFRSF17 TNNT2 TNS3 TOX TOX2 TP53I3 TPBG TRABD2A TRAM2 TRAPPC2B TREH TRHDE TRIB2 TRIM22 TRIM36 TRIM38 TRIM5 TRIM67 TRMT9B TRPC3 TRPC5 TRPC5OS TRPC6 TRPM6 TSHZ2 TSPAN11 TSPAN15 TTLL7 TUBB4A TUBB6 TWIST2 TXK TYR UCP1 UNC13C UNC5A UNC5D USP43 USP9Y UST UTRN UTY VASH1 VASN VAV2 VAV3 VCAM1 VCL VIP VIPR2 VMA22 VWA5B1 VWC2L VWDE WDR64 WDR86 WHRN WIF1 XAF1 ZBTB18 ZC3HAV1 ZCCHC24 ZDHHC11B ZDHHC22 ZFPM2 ZFY ZHX2 ZIC1 ZMAT4 ZNF331 ZNF423 ZNF488 ZNF536 ZNF804A ZNF804B ZNF836 ZPBP
